Paper: PMC11279519
Source: Rummagene, which extracts columns of genes from supplementary tables. Genes are given as human symbols even where the study used another organism, and not in the table's order.

Column: pharmaceutics-16-00844.nxml-Table_2-Formula_No
Genes (10): ATP5PF, F10, F11, F12, F2, F3, F5, F7, F8, F9
